Paper: PMC9312497
Source: Rummagene, which extracts columns of genes from supplementary tables. Genes are given as human symbols even where the study used another organism, and not in the table's order.

Column: biomedicines-10-01716.nxml--Gene_Name
Caption: Real-Time PCR System (Applied Biosystems, Waltham, MA, USA). The primers used are listed in **Table 1**  List of primer sequencesTLR4BCL10MALT1CARMA3/CARD10IκBαA20RELAIL-6IL-8TGF-β1COL1A1COL5A1FN1TBK1IRF3IRF7IFNβ118S
Genes (12): BCL10, COL1A1, COL5A1, FN1, IL6, IRF3, IRF7, MALT1, RELA, TBK1, TLR4, TNFAIP3
